Source: Rummagene, which extracts columns of genes from supplementary tables. Genes are given as human symbols even where the study used another organism, and not in the table's order.

Genes (14): ATP1B2, SLC39A10, CNTFR, NCAM1, GRIA4, GRIA1, PTGDS, ADAM23, SLC1A2, TNR, L1CAM, MAG, ATP1B3, CD47
Column: ijms-22-08579.nxml--Short_Name_or_Alternative_Name
Caption: and the rest of the peptides were more abundant in WT than Mgat3-deficient samples (**Table 1**)  List of identified bisecting GlcNAc-bearing proteins in mouse brainsTN-RMAGThy1L1CAMR-PTP-etaCD47-R-PTP-zetaGLT-1CA2D1AMOGNCAM1PGDS2CL-P1ADAM23MUC24GluA1CNTFR-alphaTspan-2GluA4ATPB-3ZIP-10

Paper: PMC8395275
